Paper: PMC8351546 (part 1 of 3)
Source: Rummagene, which extracts columns of genes from supplementary tables. Genes are given as human symbols even where the study used another organism, and not in the table's order.

Column: mbc-32-1221-s002.xlsx-raw_data-Gene_Symbol; mbc-32-1221-s002.xlsx-ratio-Gene_Symbol
Caption: Click here for additional data file
Genes (484): ABLIM1, ABLIM3, ABR, ACACA, ACACB, ACIN1, ACLY, ACOT7, ACTG1, ACTN1, ACTN3, ACTN4, ADAR, AFAP1, AFDN, AFTPH, AGFG1, AGO2, AHNAK, AKAP12, AKAP13, AKAP9, ALMS1, ANK3, ANXA1, ANXA2, AP3B1, APBB2, ARAF, ARAP3, ARCN1, ARF6, ARFGAP2, ARHGAP21, ARHGAP29, ARHGAP31, ARHGAP32, ARHGAP35, ARHGDIA, ARHGEF5, ARHGEF7, ARPC1B, ARPC4, ASCC3, ASNS, ATP5F1A, ATP6V1A, ATXN2L, BACH1, BAIAP2L1, BCAR1, BCAS3, BIRC6, BRAF, C1orf116, C1orf198, CAMK2D, CAPG, CAPZA1, CAPZA2, CAPZB, CARMIL1, CASP8, CAST, CAT, CC2D1A, CCDC102A, CCT8, CD2AP, CDC37, CDC42BPB, CEP170B, CGN, CIAPIN1, CKAP5, CLIC1, CLINT1, CLIP1, CLMN, CLTC, CNN3, CNOT12, COBLL1, COG1, COL17A1, COPA, COPB1, COPB2, CORO1C, CORO7, CRMP1, CSDE1, CTNNA1, CTNND1, CTTN, CTTNBP2NL, DBN1, DBNL, DBT, DCLK1, DCP1A, DCTN2, DDX39B, DDX3X, DENND4C, DES, DLST, DMD, DNAJC13, DOCK6, DOCK7, DPYSL2, DPYSL3, DSC3, DSG2, DSP, DST, DVL2, DVL3, DYNC1H1, DYNC1LI2, EDC3, EDC4, EEF2, EFHD1, EFHD2, EHBP1, EHBP1L1, EHD3, EIF2AK2, EIF2B1, EIF2S1, EIF3C, EIF4B, EIF4EBP3, EIF4G1, EIF4G2, EIF4G3, EIF5, EML4, ENAH, EPB41L1, EPRS1, EPS15, EPS15L1, EPS8, ERBIN, ESYT1, ESYT2, ETF1, EVL, EVPL, EXO5, EXOC4, EZR, FAM114A2, FAM184B, FASN, FERMT2, FGD4, FGD6, FKBP15, FLNA, FLNB, FLNC, FNBP1L, FRYL, FYCO1, G3BP1, G6PD, GAB1, GAK, GCN1, GDI2, GFAP, GIGYF2, GMPS, GNB2, GOLGA3, GOLGA4, GOLGB1, GRAMD2B, GSPT1, H1-4, H2AX, H3-3B, HADHA, HAUS6, HBS1L, HDLBP, HNRNPA1, HNRNPD, HNRNPF, HNRNPH1, HNRNPH2, HNRNPL, HNRNPM, HPS5, HS1BP3, HSP90AA1, HSP90AB1, HSPA1A, HSPA4L, HSPA5, HSPA8, HSPA9, HSPH1, IGBP1, INPP5F, IPO7, IQGAP1, ISG15, ITGAX, ITGB1, ITPRID2, KANK1, KANK2, KIAA1217, KIAA1671, KIF13B, KIF5A, KIF5B, KNTC1, KPNA3, KPNB1, KRT10, KRT18, KRT19, KRT23, KRT78, KRT8, KTN1, LAD1, LASP1, LBR, LIMA1, LIMD1, LMNA, LMO7, LPP, LRBA, LRRC7, LTA4H, LUZP1, LYPLA2, MACC1, MACF1, MAP2, MAP4, MAP7, MAPK8IP3, MCCC1, MICAL3, MICALL2, MINK1, MISP, MRE11, MRTFA, MRTFB, MSN, MTHFD1, MTUS1, MX2, MYH10, MYH11, MYH14, MYH9, MYO1B, MYO1C, MYO1D, MYO1E, MYO6, NAP1L1, NCK1, NDRG1, NEDD4L, NEFH, NEK1, NEK9, NF2, NHERF1, NHP2, NHS, NHSL1, NIBAN2, NRM, NUDC, NUFIP2, NUP214, OSBPL3, OTUD4, OXSR1, PAK1, PAK2, PAK3, PALM2AKAP2, PATJ, PC, PCBP1, PCBP2, PCBP3, PCBP4, PCCA, PCCB, PDE4DIP, PDLIM1, PDLIM5, PEAK1, PHACTR4, PHAF1, PHLDB1, PHLDB2, PHYHIPL, PIK3C2A, PKLR, PKM, PKN1, PKN2, PKP2, PLEC, PLEKHA5, PLEKHA6, PLEKHG3, PPFIBP1, PPL, PPP1R12A, PPP1R13L, PPP1R9A, PPP1R9B, PPP2R3A, PPP6R2, PRDX1, PRDX2, PRDX4, PRKAR2A, PRMT5, PRPH, PRRC2A, PRRC2C, PRUNE1, PTK2, PTPN12, PTPN13, PXN, RAB11FIP1, RAB1A, RAB5B, RACK1, RAN, RANBP2, RAP2B, RASA1, RASAL1, RASAL2, RBBP6, RBM47, RDX, RIPK1, RNF214, ROCK2, RPL11, RPL22, RPL23, RPL9, RPS14, RPS16, RPS27L, RPS3, RPS6KA1, RUVBL1, S100A6, SACK1H, SCEL, SCFD2, SCRIB, SEC13, SEC16A, SEC24B, SERBP1, SERPINH1, SF3B3, SFN, SH3BP2, SH3BP4, SH3PXD2B, SHROOM2, SHROOM4, SIPA1L1, SLC2A1, SLK, SMAD9, SNAP91, SNCG, SND1, SNRPD2, SNX9, SORBS1, SORBS2, SPAG9, SPART, SPTAN1, SPTBN1, SPTBN2, SRP68, SRPRA, SSH1, SSH2, STAMBPL1, STAT1, STIM1, STRIP1, STRN, STRN3, STRN4, SVIL, SWAP70, SYK, SYNE2, SYNJ1, SYNJ2, SYNPO, SYNRG, SYTL2, SYTL4, TACC2, TACC3, TAF15, TAGLN2, TANC2, TARDBP, TBC1D5, TBCE, TCP1, TEKTL1, TES, TJP1, TJP2, TLN1, TLN2, TMF1, TMOD3, TNK1, TNRC6A, TNRC6B, TNS1, TNS3, TRAPPC9, TRIM25, TRIM4, TRIP11, TUBA1C, TUBB, TUBB1, TUBB3, TUBB4B, TUFM, TWF1, TWF2, TXN, TXNIP, UBAP2, UBAP2L, UBC, UBR4, UPF1, USO1, USP10, USP4, USP5, VASP, VCL, VDAC2, VDAC3, VIM, VPS13C, WASHC2C, WASL, WDR77, XAB2, YTHDF3, YWHAZ, ZFYVE16, ZW10, ZYX

Column: mbc-32-1221-s002.xlsx-raw_data-Gene_Symbol_1; mbc-32-1221-s002.xlsx-ratio-Gene_Symbol_1
Caption: Click here for additional data file
Genes (515): ABCA12, ABCF1, ABLIM1, ABLIM3, ABR, ACACA, ACACB, ACIN1, ACLY, ACOT7, ACTG1, ACTN1, ACTN3, ACTN4, ADAR, ADRM1, AFAP1, AFDN, AGFG1, AGO2, AHNAK, AKAP12, AKAP13, AKAP9, ALDH1A1, ALMS1, ANK3, ANXA1, ANXA2, AP3B1, APBB2, ARAP3, ARCN1, ARF4, ARFGAP2, ARFGAP3, ARHGAP12, ARHGAP21, ARHGAP29, ARHGAP31, ARHGAP32, ARHGAP35, ARHGEF7, ARPC1B, ARX, ASCC3, ASNS, ATG2B, ATP2A1, ATP5F1A, ATP6V1A, ATXN2L, BACH1, BAIAP2L1, BCAR1, BCAS3, BIRC6, BRAF, C1orf116, C1orf198, CAD, CAMK2D, CAMSAP2, CAND1, CAP1, CAPG, CAPZA1, CAPZA2, CARMIL1, CAST, CC2D1A, CCDC102A, CCDC22, CCT5, CCT6A, CCT8, CD2AP, CDC37, CDC42BPB, CDV3, CEP170B, CGN, CHMP4B, CHMP5, CKAP5, CLIC1, CLINT1, CLIP1, CLMN, CLTC, CNN3, CNOT1, CNOT12, COBLL1, COG1, COL17A1, COPA, COPB1, CORO1C, CORO7, CRMP1, CTNNA1, CTNND1, CTTN, CTTNBP2NL, CYP1B1, DBN1, DBNL, DBT, DCLK1, DCP1A, DCTN4, DDX3X, DDX41, DENND4C, DENND6B, DES, DLST, DNAJC13, DOCK6, DOCK7, DPYSL2, DPYSL3, DSC3, DSG2, DSP, DST, DVL3, DYNC1LI2, EDC3, EDC4, EEF2, EFHD1, EFHD2, EFL1, EFTUD2, EHBP1, EIF2AK2, EIF2B1, EIF3C, EIF3G, EIF4B, EIF4G1, EIF4G2, EIF4G3, EIF5, EML4, ENAH, EPB41L1, EPG5, EPRS1, EPS15, EPS15L1, EPS8, EPS8L2, ERBIN, ERC1, ESYT1, ESYT2, ETF1, EVPL, EXO5, EXOC4, EZR, FAM114A2, FAM193A, FASN, FERMT2, FGD4, FGD6, FKBP15, FLNA, FLNB, FLNC, FLT1, FNBP1L, FRYL, FXR1, FYCO1, G3BP1, G6PD, GAB1, GAK, GCN1, GFAP, GIGYF2, GNB2, GOLGA3, GOLGA4, GOLGB1, GSPT1, H1-4, H2AX, H3-3B, HACD3, HADHA, HAUS6, HBS1L, HDLBP, HELLS, HIVEP2, HNRNPA1, HNRNPAB, HNRNPD, HNRNPF, HNRNPH1, HNRNPH2, HNRNPL, HS1BP3, HSP90AB1, HSPA4, HSPA4L, HSPA5, HSPA8, HSPA9, HSPH1, IGBP1, IMPDH2, INPP5F, IPO7, IQGAP1, ISG15, ITGAX, ITPRID2, JUP, KANK1, KANK2, KIAA1217, KIAA1671, KIDINS220, KIF5A, KNTC1, KPNA3, KRT18, KRT19, KRT78, KRT8, KTN1, LAD1, LARP1, LASP1, LIMA1, LIMD1, LMNA, LMO7, LPP, LRRC7, LTA4H, LUZP1, LYPLA2, MACC1, MACF1, MAP4, MAP4K4, MCCC1, MED23, MICAL3, MICALL2, MIOS, MISP, MRE11, MRTFA, MRTFB, MSN, MTHFD1, MTUS1, MYH10, MYH11, MYH14, MYH9, MYO1C, MYO1E, MYO6, NAP1L1, NCK1, NDRG1, NECAP2, NEDD4L, NEFH, NEK1, NF2, NHERF1, NHP2, NHS, NPM1, NRM, NUDC, NUFIP2, NUP214, NUP98, OGDH, OGDHL, OSBPL10, OSBPL3, OSBPL9, OTUD4, OXSR1, PABPC4, PAK1, PAK2, PAK3, PALM2AKAP2, PATJ, PATL1, PC, PCBP1, PCBP2, PCBP3, PCCA, PCCB, PCLO, PDAP1, PDE4DIP, PDLIM1, PDLIM5, PEAK1, PHLDB1, PHLDB2, PHYHIPL, PICALM, PIK3C2A, PKLR, PKM, PKN1, PKN2, PLA2G4A, PLEC, PLEKHA5, PLEKHA6, PLEKHG3, PLEKHN1, POLA1, PPFIBP1, PPL, PPP1R12A, PPP1R13L, PPP1R9A, PPP1R9B, PPP2R3A, PPP6R3, PRDX1, PRDX2, PRDX4, PRDX6, PRMT5, PRPH, PRRC2A, PRRC2B, PRRC2C, PRUNE1, PTBP1, PTK2, PTPN12, PUF60, PXN, RAB10, RAB11FIP1, RAB1A, RACK1, RAN, RANBP2, RAP2A, RAP2B, RASA1, RASAL1, RASAL2, RBBP6, RBM47, RBSN, RDX, RINT1, RNF214, ROGDI, RPL11, RPL12, RPL22, RPL23, RPL3, RPL6, RPL9, RPLP0, RPS14, RPS16, RPS20, RPS23, RPS27L, RPS3, RPS6KA1, RPS8, RTN4, RUVBL1, S100A11, SACK1H, SCEL, SCFD1, SCFD2, SCRIB, SCYL2, SEC13, SEC16A, SEC24B, SERBP1, SERPINH1, SF3B3, SFN, SH3BP2, SH3BP4, SH3PXD2B, SHROOM2, SHROOM3, SHROOM4, SIPA1L1, SIPA1L2, SLC25A31, SLC4A7, SLITRK5, SLK, SNAP29, SNAP91, SNCG, SND1, SNX9, SORBS1, SORBS2, SPAG9, SPART, SPTAN1, SPTBN1, SRP68, SRPRA, SSH1, SSH2, SSR4, STAMBPL1, STIM1, STRN, STRN3, STRN4, SVIL, SWAP70, SYNE2, SYNJ1, SYNJ2, SYNPO, SYNRG, SYTL2, SYTL4, SYTL5, TACC2, TACC3, TAF15, TAGLN2, TANC2, TBCE, TCP1, TES, TFG, TJP1, TJP2, TLN1, TLN2, TMOD3, TNK1, TNRC6A, TNRC6B, TNS1, TNS3, TOP2A, TRAPPC9, TRIM25, TRIM4, TTC28, TUBA1C, TUBA4A, TUBB, TUBB1, TUBB2B, TUBB3, TUBB4B, TUBB6, TUFM, TWF1, TXN, TXNIP, UACA, UBA5, UBAP2, UBAP2L, UBC, UBR4, UEVLD, UPF1, USP10, USP4, USP47, USP5, VASP, VCL, VCP, VCPIP1, VDAC2, VDAC3, VIM, VPS13C, WASHC2C, WASL, WDR37, WDR77, WEE2, WNK1, XAB2, XRN1, YWHAZ, ZFYVE16, ZYX

Column: mbc-32-1221-s002.xlsx-raw_data-Gene_Symbol_2; mbc-32-1221-s002.xlsx-ratio-Gene_Symbol_2
Caption: Click here for additional data file
Genes (443): ABLIM1, ABLIM3, ABR, ACACA, ACACB, ACLY, ACOT7, ACOT9, ACTG1, ACTN1, ACTN3, ACTN4, ADAR, AFAP1, AFDN, AGFG1, AHNAK, AKAP12, AKAP13, AKAP9, ALMS1, ANK3, ANXA1, ANXA2, AP3B1, APBB2, ARAP3, ARCN1, ARFGAP2, ARHGAP21, ARHGAP29, ARHGAP31, ARHGAP32, ARHGAP35, ARL1, ARPC1B, ASCC3, ATG2B, ATP5F1A, ATP6V1A, BAIAP2L1, BCAR1, BCAS3, BIRC6, BMP2K, BRAF, C1orf116, C1orf198, CAD, CAMK2D, CAND1, CAPG, CAPZA1, CAPZA2, CARMIL1, CAST, CCDC102A, CCDC22, CCT6A, CCT8, CD2AP, CDV3, CEP170B, CFAP43, CGN, CHMP4B, CKAP5, CLIC1, CLINT1, CLMN, CLTC, CNN3, CNOT1, CNOT12, COBLL1, COG1, COL17A1, COPA, COPB1, CORO1C, CORO7, CRMP1, CSDE1, CSK, CTNNA1, CTNND1, CTTN, CTTNBP2NL, CYP4A11, DBN1, DBNL, DBT, DCP1A, DDX19A, DDX3X, DDX4, DENND4C, DES, DLST, DNAJC13, DOCK7, DPYSL2, DPYSL3, DSC3, DSG2, DSP, DST, DVL2, DVL3, DYNC1LI2, EDC3, EDC4, EEF2, EFHD1, EFHD2, EHBP1, EHBP1L1, EIF2B1, EIF3C, EIF3G, EIF4B, EIF4EBP3, EIF4G1, EIF4G2, EIF4G3, EIF5, EML4, ENAH, EPRS1, EPS15, EPS15L1, ERBIN, ESYT1, ESYT2, EVPL, EXO5, EXOC4, EZR, FAM114A2, FAM184B, FAM193A, FASN, FGD6, FKBP15, FLNA, FLNB, FLNC, FNBP1L, FYCO1, G3BP1, G6PD, GAB1, GAK, GFAP, GIGYF2, GOLGA3, GOLGB1, GRAMD2B, GSPT1, H1-4, H2AX, H3-3B, HADHA, HAUS6, HBS1L, HCFC1, HDLBP, HNRNPA1, HNRNPA2B1, HNRNPD, HNRNPF, HNRNPH1, HNRNPH2, HS1BP3, HSP90AA1, HSP90AB1, HSPA1A, HSPA4L, HSPA5, HSPA8, HSPA9, HSPH1, IGBP1, INPP5F, INTS7, IPO7, IQGAP1, ISG15, ITGB1, ITPRID2, KANK1, KANK2, KIAA1217, KIAA1671, KIF5A, KPNA3, KRT18, KRT19, KRT23, KRT78, KRT8, KTN1, LAD1, LARP1, LASP1, LIMA1, LMNA, LMO7, LPP, LRRC7, LRSAM1, LTA4H, LUZP1, LYPLA2, MACC1, MACF1, MAP4, MAP7, MAPK8IP3, MCCC1, MED23, MICAL3, MINK1, MIOS, MISP, MRE11, MRTFB, MSN, MTHFD1, MYH10, MYH11, MYH14, MYH9, MYO1C, MYO1D, MYO1E, MYO6, NAP1L1, NCK1, NDRG1, NECAP2, NEDD4L, NEFH, NEK1, NEK9, NEXN, NF2, NHERF1, NHP2, NHS, NHSL1, NIBAN2, NRM, NUDC, NUFIP2, NUP214, NUP98, OGDHL, OSBPL9, OTUD4, PACS1, PAK1, PAK2, PAK3, PALM2AKAP2, PATJ, PBDC1, PC, PCBP1, PCBP2, PCBP3, PCCA, PCCB, PDAP1, PDE4DIP, PDLIM1, PDLIM5, PEAK1, PEX3, PHLDB1, PHLDB2, PHYHIPL, PICALM, PIK3C2A, PKLR, PKM, PKN1, PKN2, PKP2, PLEC, PLEKHA5, PLEKHA6, PLEKHG3, PLIN3, PPFIBP1, PPL, PPP1R12A, PPP1R13L, PPP1R9B, PPP2R2A, PPP2R3A, PRDX1, PRDX2, PRDX4, PRMT5, PRPH, PRR9, PRRC2B, PRRC2C, PRUNE1, PTPN12, PUF60, PXN, RAB10, RAB11FIP1, RAB1A, RAB5B, RACK1, RAI14, RAN, RANBP2, RAP2B, RAPH1, RASAL2, RBBP6, RBM47, RDX, RIPK1, RIPOR3, RNF214, RPL11, RPL15, RPL22, RPL23, RPL9, RPLP0, RPS16, RPS20, RPS23, RPS27L, RPS3, RPS8, RUVBL1, S100A11, SACK1B, SCEL, SCRIB, SEC16A, SEC24B, SERBP1, SERPINH1, SH3BP2, SH3BP4, SH3PXD2B, SHROOM2, SHROOM4, SIPA1L1, SLC2A1, SLC9A3, SLK, SMAP1, SNAP29, SNAP91, SNCG, SND1, SORBS1, SORBS2, SPAG9, SPTAN1, SPTBN1, SRPRA, SSH1, SSH2, SSR4, STAMBPL1, STIM1, STRIP1, STRN, STRN3, STRN4, SVIL, SWAP70, SYNE2, SYNJ1, SYNJ2, SYNPO, SYNRG, SYTL2, SYTL4, SYTL5, TACC2, TACC3, TAF15, TAGLN2, TANC2, TCP1, TES, TJP1, TJP2, TLN1, TLN2, TMF1, TNK1, TNRC6B, TNS1, TNS3, TRAPPC9, TRIM25, TUBA1C, TUBB, TUBB1, TUBB2B, TUBB3, TUBB4B, TUFM, TWF1, TWF2, TXN, TXNIP, UACA, UBAP2, UBAP2L, UBC, UPF1, USO1, USP4, VASP, VCL, VDAC2, VDAC3, VIM, VPS13C, VPS8, WASHC2C, WASL, WDR77, XAB2, YWHAZ, ZC3HAV1, ZFHX3, ZFYVE16, ZW10, ZYX

Column: mbc-32-1221-s002.xlsx-raw_data-Gene_Symbol_3; mbc-32-1221-s002.xlsx-ratio-Gene_Symbol_3
Caption: Click here for additional data file
Genes (919): ABCE1, ABCF1, ABCF3, ABI1, ABL2, ABLIM1, ABLIM3, ABR, ACACA, ACACB, ACADVL, ACIN1, ACLY, ACTG1, ACTN1, ACTN3, ACTN4, ADAR, ADD1, ADD3, AFAP1, AFDN, AFTPH, AGFG1, AGO2, AGO3, AHCYL1, AHCYL2, AHNAK, AHSA1, AJUBA, AKAP1, AKAP11, AKAP12, AKAP13, AKAP9, ALMS1, AMPD2, ANK3, ANKLE2, ANKRD17, ANKRD28, ANKRD52, ANLN, ANXA1, ANXA2, AP2B1, AP3B1, AP3S1, APBB2, APOBR, APPL1, ARAF, ARAP3, ARCN1, ARF4, ARF5, ARF6, ARFGAP1, ARFGAP2, ARFGAP3, ARFIP1, ARHGAP1, ARHGAP12, ARHGAP21, ARHGAP29, ARHGAP31, ARHGAP32, ARHGAP35, ARHGAP39, ARHGDIA, ARHGEF28, ARHGEF5, ARHGEF6, ARHGEF7, ARL15, ARPC1B, ASAP1, ASAP2, ASCC3, ASF1B, ASMTL, ASNS, ATG2B, ATG3, ATP1A1, ATP4A, ATP5F1A, ATP5F1B, ATP6V1A, ATP6V1B2, ATXN10, ATXN2, ATXN2L, AURKA, BACH1, BAIAP2, BAIAP2L1, BCAR1, BCAS1, BCAS3, BCAT1, BCR, BICC1, BIRC6, BMP2K, BRAF, BRCA1, BRCA2, BUB1, BUB1B, BZW2, C1orf116, C1orf198, C6orf132, CAD, CAMK2D, CAMSAP1, CAMSAP2, CAMSAP3, CAPG, CAPRIN1, CAPZA1, CAPZA2, CAPZB, CARMIL1, CARS1, CAST, CAV1, CC2D1A, CC2D1B, CCDC102A, CCDC186, CCDC22, CCP110, CCT2, CCT4, CCT5, CCT6A, CCT8, CD2AP, CDC123, CDC37, CDC37L1, CDV3, CEBPZ, CELF1, CEP164, CEP170, CEP170B, CEP55, CEP85, CEP97, CFAP36, CFL2, CGN, CHMP4B, CHMP5, CIAPIN1, CIP2A, CKAP2, CKAP2L, CKAP5, CLASP2, CLIC1, CLINT1, CLIP1, CLMN, CLTC, CNN2, CNN3, CNOT1, CNOT12, CNOT8, COBL, COBLL1, COG1, COL17A1, COPA, COPB1, COPB2, CORO1B, CORO1C, CORO7, CPAP, CPNE5, CRIP2, CRMP1, CSDE1, CSK, CSRP1, CTDSP2, CTNNA1, CTNNB1, CTNND1, CTTN, CTTNBP2NL, CTU2, CUL4A, CUX1, CXADR, CYLD, DAB2, DBN1, DBNL, DBT, DCLK1, DCP1A, DCTN2, DDX17, DDX3X, DDX4, DDX6, DENND4C, DENND6A, DEPDC7, DES, DGKA, DHX38, DIAPH2, DLG1, DLGAP5, DNAJC13, DOCK1, DOCK5, DOCK7, DOK1, DPYSL2, DPYSL3, DRG1, DSC3, DSG2, DSP, DVL2, DYNC1LI2, ECE2, EDC3, EDC4, EEF2, EFHD1, EFHD2, EGFR, EHBP1, EHBP1L1, EHD1, EHD3, EIF2A, EIF2AK2, EIF2B1, EIF2S1, EIF3A, EIF3C, EIF3F, EIF3G, EIF3H, EIF4B, EIF4EBP3, EIF4G1, EIF4G2, EIF4G3, EIF5, EIF5A, ELP1, ELP4, EMD, EML4, ENAH, ENDOD1, EP400, EPB41, EPB41L1, EPB41L2, EPG5, EPN2, EPRS1, EPS15, EPS15L1, EPS8, EPS8L2, ERBB2, ERBIN, ERC1, ERCC6L, ESRP1, ESYT1, ESYT2, ETF1, EVPL, EXO5, EXOC4, EXOC7, EXOSC10, EXOSC9, EZR, FAM107B, FAM114A2, FAM120A, FAM193A, FARSB, FASN, FCHO2, FGD4, FGD6, FHIP1A, FHOD1, FKBP15, FLNA, FLNB, FLNC, FLOT2, FLRT2, FNBP1L, FOXO3, FRMD4B, G3BP1, G6PD, GAB1, GAK, GAPVD1, GBP6, GDI2, GEMIN5, GEN1, GFAP, GGA3, GIGYF2, GIT2, GLO1, GLRX3, GNB2, GOLGA3, GOLGA4, GOLGA5, GPATCH1, GPBP1L1, GPRIN1, GPSM2, GRK2, GSPT1, GTSE1, HAUS3, HAUS6, HBS1L, HCFC1, HDLBP, HELLS, HELZ, HGS, HIVEP1, HIVEP2, HMMR, HNRNPA1, HNRNPA2B1, HNRNPA3, HNRNPAB, HNRNPD, HNRNPF, HNRNPH1, HNRNPM, HNRNPU, HS1BP3, HSP90AB1, HSPA1A, HSPA4, HSPA4L, HSPA5, HSPA8, HSPA9, HSPD1, HSPH1, IBTK, IGBP1, IMPDH2, INPP5B, INPPL1, IPO7, IQGAP1, IRAK1, IRS2, ISG15, IST1, ITGA2, ITGB1, ITPRID2, JCAD, JPT1, JUP, KANK1, KANK2, KIAA0930, KIAA1217, KIAA1671, KIDINS220, KIF11, KIF13B, KIF14, KIF23, KIF5A, KIF5B, KLC1, KNL1, KPNA3, KPNA4, KRT18, KRT19, KRT78, KRT8, KTN1, LAD1, LARP1, LARP4, LASP1, LATS1, LBR, LIMA1, LIMD1, LIMS1, LLGL1, LMNA, LMO7, LPP, LRCH3, LRRC7, LRRFIP2, LRSAM1, LTA4H, LTV1, LUZP1, LYPLA2, LZTS2, MACC1, MACF1, MADD, MAGED1, MAGED2, MAGI3, MAP2, MAP3K1, MAP3K7, MAP4, MAP4K4, MAP7, MAP7D1, MAPK8IP3, MAST4, MASTL, MB21D2, MCCC1, MDM4, MED13, MED15, MICAL3, MICALL2, MID1IP1, MINK1, MIOS, MISP, MITF, MKI67, MLXIP, MNMIP1, MPHOSPH8, MPP1, MRE11, MRPS31, MRTFA, MRTFB, MSN, MTCL1, MTFR1, MTHFD1, MTUS1, MVP, MYH10, MYH11, MYH14, MYH9, MYO1B, MYO1C, MYO1D, MYO1E, MYO6, MYO9A, MYOF, N4BP1, N4BP2, NACA, NANP, NAP1L1, NAP1L4, NAV1, NAV2, NAV3, NCAPG, NCK1, NDRG1, NDUFAF7, NECAP2, NECTIN2, NEDD1, NEDD4, NEDD4L, NEFH, NEFM, NEK1, NEK9, NF2, NHERF1, NHP2, NHS, NHSL1, NIBAN2, NOTCH2, NPLOC4, NPM1, NRM, NUDC, NUDT5, NUFIP2, NUMA1, NUP153, NUP214, NUP62, NUP88, NUP98, OBI1, OCRL, OGA, OPTN, OSBPL10, OSBPL11, OSBPL3, OSBPL9, OSTF1, OTUD4, OXR1, OXSR1, PABPC1, PABPC1L, PABPC4, PACS1, PAICS, PAK1, PAK2, PAK3, PALM2AKAP2, PARD3, PARD3B, PARG, PARVA, PATJ, PATL1, PBDC1, PC, PCBP1, PCBP2, PCBP3, PCBP4, PCCA, PCCB, PCDH1, PDAP1, PDE4DIP, PDLIM1, PDLIM5, PEAK1, PEX5, PFKL, PFKM, PFN1, PHACTR4, PHAF1, PHLDB1, PHLDB2, PHYHIPL, PICALM, PIK3C2A, PKM, PKN1, PKN2, PKP3, PKP4, PLA2G4A, PLAA, PLEC, PLEK2, PLEKHA5, PLEKHA6, PLEKHG3, PLEKHH2, PLEKHN1, PLK1, POLR2A, PPAT, PPFIBP1, PPID, PPL, PPME1, PPP1CC, PPP1R12A, PPP1R13B, PPP1R13L, PPP1R15B, PPP1R9A, PPP1R9B, PPP2R2A, PPP2R3A, PPP2R5A, PPP4R1, PPP6R1, PPP6R3, PRDX1, PRDX2, PRDX4, PRPH, PRRC1, PRRC2A, PRRC2B, PRRC2C, PRUNE1, PSMB10, PSMD1, PSMD14, PSMD2, PTBP1, PTK2, PTPN12, PTPN13, PTPN14, PTPN23, PUF60, PUM1, PUM2, PXN, PYM1, RAB10, RAB11FIP1, RAB11FIP2, RAB1A, RACK1, RAN, RANBP2, RAPGEF2, RAPGEF6, RAPH1, RASAL1, RBM44, RBM47, RC3H1, RDX, RHEB, RINT1, RIPK1, RNF121, RNF214, RNF25, RPAP3, RPL11, RPL15, RPL23, RPL3, RPL9, RPLP0, RPS14, RPS16, RPS2, RPS23, RPS27L, RPS3, RPS3A, RPS6KA1, RRM2, RRM2B, RTN4, RUFY1, RUVBL1, S100A11, S100A6, SACK1B, SACK1H, SASS6, SCAMP1, SCEL, SCFD1, SCFD2, SCRIB, SCYL1, SCYL2, SDCBP, SEC13, SEC16A, SEC22B, SEC23IP, SEC24A, SEC24B, SEC31A, SECISBP2, SECISBP2L, SERBP1, SERPINH1, SF1, SF3A3, SF3B1, SF3B3, SGSM3, SH3BP2, SH3BP4, SH3GL1, SH3KBP1, SH3PXD2A, SH3PXD2B, SH3RF1, SHCBP1, SHROOM1, SHROOM2, SHROOM3, SHROOM4, SIPA1L1, SIPA1L3, SKA1, SKA3, SLAIN2, SLC25A31, SLC2A1, SLC4A7, SLITRK4, SLK, SMAP1, SMCR8, SMG7, SMG9, SMTN, SNAP23, SNAP29, SNAP91, SNCG, SND1, SNF8, SNRPD2, SNRPE, SNRPF, SNRPN, SNX27, SNX6, SNX9, SORBS1, SORBS2, SOWAHC, SPAG5, SPAG9, SPART, SPATA2, SPC25, SPDL1, SPECC1L, SPICE1, SPTAN1, SPTBN1, SPTBN2, SQSTM1, SREBF2, SRP54, SRP68, SRPRA, SSH1, SSH2, SSH3, SSRP1, STAM, STAMBP, STAMBPL1, STAT1, STAT3, STAT6, STAU1, STAU2, STIL, STIM1, STK10, STK24, STMN1, STRIP1, STRN, STRN3, STRN4, STXBP5, SVIL, SWAP70, SYAP1, SYMPK, SYNCRIP, SYNE2, SYNJ1, SYNJ2, SYNM, SYNPO, SYNRG, SYTL2, SYTL4, SYTL5, TAB1, TAB2, TACC2, TACC3, TAF15, TAF7, TAGLN2, TANC1, TANC2, TANK, TARDBP, TBC1D10A, TBC1D15, TBC1D5, TBCB, TBCC, TBCE, TCF12, TCP1, TES, TFDP1, TGS1, TIMM44, TIPRL, TJP1, TJP2, TKT, TLN1, TLN2, TMEM33, TMF1, TMOD3, TMPO, TNK1, TNPO1, TNPO2, TNRC6A, TNRC6B, TNS1, TNS3, TNS4, TOP2A, TOP2B, TOR1AIP1, TP53BP2, TRAP1, TRAPPC12, TRAPPC9, TRIM25, TRIP6, TSC22D1, TTF2, TTK, TUBA1C, TUBB, TUBB1, TUBB2B, TUBB3, TUBB4B, TUBB6, TUFM, TWF1, TWF2, TXN, TXNIP, UACA, UBAP2, UBAP2L, UBC, UBE2O, UBP1, UBXN4, UEVLD, UNC45A, UNK, UPF1, USO1, USP10, USP14, USP15, USP4, USP5, USP6NL, USP7, UTP14A, VAPA, VASP, VCL, VCP, VCPIP1, VDAC2, VDAC3, VIM, VPS13C, VPS37A, VPS8, WASHC2C, WASL, WDR37, WDR43, WIPI2, WNK1, WWC1, WWTR1, XAB2, XIAP, XRN1, YTHDC2, YTHDF3, YWHAZ, ZC3H7A, ZC3HAV1, ZFP91, ZFYVE1, ZFYVE16, ZFYVE19, ZW10, ZWILCH, ZYX

Column: mbc-32-1221-s002.xlsx-raw_data-Gene_Symbol_4; mbc-32-1221-s002.xlsx-ratio-Gene_Symbol_4
Caption: Click here for additional data file
Genes (898): AAK1, AASDHPPT, ABCD3, ABCE1, ABCF1, ABCF3, ABI1, ABLIM1, ABLIM3, ABR, ACACA, ACACB, ACIN1, ACLY, ACOT7, ACOT9, ACTG1, ACTN1, ACTN3, ACTN4, ADAR, ADD1, ADD3, AFAP1, AFDN, AFTPH, AGFG1, AGO2, AHCYL1, AHCYL2, AHNAK, AHSA1, AJUBA, AKAP1, AKAP12, AKAP13, AKAP9, ALMS1, AMPD2, ANK3, ANKLE2, ANKRD17, ANKRD28, ANLN, ANXA1, ANXA2, AP2B1, AP3B1, AP3B2, AP3S2, AP4E1, APBB2, APOBR, ARAP3, ARCN1, ARF4, ARF5, ARF6, ARFGAP1, ARFGAP2, ARFGAP3, ARHGAP1, ARHGAP12, ARHGAP21, ARHGAP29, ARHGAP31, ARHGAP32, ARHGAP35, ARHGDIA, ARHGEF28, ARHGEF6, ARHGEF7, ARL15, ARPC1B, ASAP1, ASAP2, ASCC3, ASNS, ATG3, ATP6V1A, ATXN10, ATXN2, ATXN2L, AURKA, BACH1, BAIAP2, BAIAP2L1, BCAR1, BCAR3, BCAS1, BCAS3, BICC1, BICD2, BIRC6, BMP2K, BRAF, BRCA1, BRIP1, BUB1, BUB1B, BZW2, C1orf116, C1orf198, CALCOCO2, CAMK2D, CAMK2G, CAMSAP1, CAMSAP2, CAMSAP3, CAPG, CAPRIN1, CAPZA1, CAPZA2, CAPZB, CARD11, CARD6, CARMIL1, CASP8, CAST, CAT, CAV1, CC2D1A, CC2D1B, CCDC102A, CCDC22, CCDC6, CCT2, CCT4, CCT5, CCT6A, CCT8, CD2AP, CDC123, CDC37, CDC37L1, CDK1, CDV3, CEBPZ, CELF1, CENPH, CEP152, CEP164, CEP170, CEP170B, CEP41, CEP43, CEP55, CEP68, CEP85, CFL2, CGN, CHAMP1, CHMP2B, CHMP4B, CIAPIN1, CIP2A, CKAP2, CKAP5, CLIC1, CLINT1, CLIP1, CLIP2, CLMN, CLTC, CNN2, CNN3, CNNM2, CNOT12, CNOT6, CNOT8, COBL, COBLL1, COG1, COL17A1, COPA, COPB1, COPB2, COPG2, CORO1B, CORO1C, CORO7, CPAP, CRMP1, CSDE1, CSK, CSNK1A1, CSTF2, CTDSP2, CTNNA1, CTNNB1, CTNND1, CTTN, CTTNBP2NL, CTU2, CUL4A, CXADR, CYLD, CYP4A11, CYP4F22, DAB2, DBN1, DBNL, DBT, DCLK1, DCP1A, DCP1B, DCTN2, DCTN4, DDX17, DDX39B, DDX3X, DDX4, DDX6, DENND2C, DENND4C, DEPDC7, DES, DGKA, DHX38, DKC1, DLG1, DLGAP5, DNAJC13, DNM1L, DOCK1, DOCK5, DOCK7, DOK1, DPYSL2, DPYSL3, DRG1, DRG2, DSC2, DSC3, DSG2, DYNC1I2, DYNC1LI2, ECE2, ECHDC1, ECT2, EDC3, EDC4, EEF1D, EEF2, EFHD1, EFHD2, EFNB1, EHBP1, EHBP1L1, EHD1, EHD3, EIF2A, EIF2AK2, EIF2B1, EIF3A, EIF3C, EIF3F, EIF3G, EIF3H, EIF3J, EIF4B, EIF4EBP3, EIF4G1, EIF4G2, EIF4G3, EIF5, EMD, EML4, ENAH, ENDOD1, ENO2, EPB41, EPB41L1, EPB41L2, EPG5, EPN2, EPRS1, EPS15, EPS15L1, EPS8, EPS8L2, ERBIN, ERC1, ERCC6L, ESRP1, ESYT1, ESYT2, ETF1, EVL, EVPL, EXO5, EXOC4, EXOSC10, EXOSC9, EZR, FAM107B, FAM110B, FAM114A2, FAM120A, FAM193A, FCHO2, FERMT2, FGD4, FGD6, FHL2, FHOD1, FKBP15, FLNA, FLNB, FLNC, FLOT2, FNBP1L, FOXO3, FRMD4B, FUBP3, FXR1, G3BP1, G6PD, GAB1, GAK, GBE1, GCLC, GDI2, GEMIN5, GEN1, GFAP, GGA3, GIGYF2, GLRX3, GOLGA3, GOLGA4, GOLGA5, GOLPH3L, GPATCH1, GPBP1L1, GPRIN1, GPSM2, GRK2, GSPT1, GTSE1, HADHA, HAUS3, HAUS6, HAUS8, HBS1L, HCFC1, HDLBP, HEBP1, HELLS, HELZ, HIVEP2, HMMR, HNRNPA1, HNRNPA2B1, HNRNPD, HNRNPF, HNRNPM, HNRNPR, HS1BP3, HSP90AB1, HSPA1A, HSPA4, HSPA4L, HSPA5, HSPA8, HSPA9, HSPD1, HSPH1, IBTK, IDO1, IFFO2, IFIH1, IGBP1, IMPDH2, INPP5B, INPP5F, INPPL1, IPO7, IRS2, ISG15, IST1, ITGA2, ITGB1, ITPRID2, ITSN2, JCAD, JPT1, JUND, JUP, KANK1, KANK2, KIAA0930, KIAA1217, KIAA1671, KIF23, KIF2C, KIF5A, KLC1, KLHL13, KNL1, KPNA3, KRT18, KRT19, KRT8, KRT80, KTN1, LAD1, LARP1, LARP4, LASP1, LATS1, LBR, LIMA1, LIMD1, LLGL1, LMNA, LMO7, LPP, LRCH3, LRRFIP2, LRSAM1, LSM14B, LTA4H, LTV1, LUZP1, LYPLA2, LZIC, LZTS2, MACC1, MACF1, MADD, MAGED1, MAGED2, MAGI3, MAP2, MAP4, MAP4K4, MAP7, MAP7D1, MAP7D3, MAPK8IP3, MARVELD2, MAST4, MASTL, MB21D2, MCCC1, MDM4, MED15, MGA, MICAL3, MICALL2, MID1IP1, MINK1, MIOS, MISP, MNMIP1, MPDZ, MPHOSPH8, MPP1, MRE11, MRPS31, MRTFA, MRTFB, MSN, MTFR1, MTFR1L, MTHFD1, MTMR4, MTUS1, MVP, MYH10, MYH11, MYH14, MYH9, MYO1B, MYO1C, MYO1E, MYO6, NACA, NAP1L1, NAP1L4, NAV2, NCAPG, NCK1, NDRG1, NDUFAF7, NECAP2, NECTIN2, NEDD1, NEDD4, NEDD4L, NEFH, NEK1, NEK9, NF2, NHERF1, NHS, NHSL1, NIBAN2, NMT1, NOTCH2, NPM1, NQO1, NRM, NT5C2, NUDC, NUDT5, NUFIP2, NUMB, NUMBL, NUP153, NUP188, NUP214, NUP62, NUP98, OBI1, OCRL, OPTN, OSBPL3, OSBPL9, OSTF1, OTUD4, OXR1, OXSR1, PABPC1, PABPC1L, PABPC4, PACS1, PAK1, PAK2, PAK3, PALM2AKAP2, PALS1, PAN3, PARD3, PARD3B, PARG, PARVA, PASK, PATJ, PATL1, PBDC1, PC, PCBP1, PCBP2, PCBP3, PCBP4, PCCA, PCCB, PCDH1, PDAP1, PDCL3, PDLIM1, PDLIM5, PEAK1, PEX5, PFKL, PHACTR4, PHAF1, PHLDB1, PHLDB2, PHYHIPL, PICALM, PIK3C2A, PKM, PKN1, PKN2, PKP2, PKP3, PKP4, PLA2G4A, PLEC, PLEKHA5, PLEKHA6, PLEKHG3, PLEKHN1, PLIN2, PLK1, POLA1, POLR2A, PPAT, PPFIBP1, PPID, PPL, PPP1CC, PPP1R12A, PPP1R13L, PPP1R15B, PPP1R9A, PPP1R9B, PPP2R2A, PPP2R3A, PPP2R5D, PPP3CA, PPP3CB, PPP4R1, PPP6R1, PPP6R3, PRDX1, PRDX2, PRDX4, PRIM2, PRPF40A, PRPH, PRRC1, PRRC2A, PRRC2B, PRRC2C, PRUNE1, PSMD1, PSMD14, PTBP1, PTBP3, PTK2, PTPN12, PTPN23, PUF60, PUM1, PUM2, PXN, RAB10, RAB11FIP1, RAB11FIP5, RAB1A, RAB3GAP2, RABGAP1, RACK1, RAN, RANBP2, RAPGEF6, RAPH1, RBM22, RBM44, RBM47, RC3H1, RDX, RHEB, RIC8B, RINT1, RIPK1, RNF121, RNF214, RNF25, ROCK1, RPA1, RPAP3, RPL11, RPL23, RPL3, RPL9, RPLP0, RPS14, RPS2, RPS20, RPS23, RPS27L, RPS3, RPS6KA1, RPS6KC1, RRM2, RRM2B, RTN4, RUVBL1, S100A11, SACK1B, SACK1H, SASS6, SCEL, SCFD2, SCRIB, SCYL1, SCYL2, SDCBP, SEC13, SEC14L2, SEC16A, SEC22B, SEC23IP, SEC24A, SEC24B, SECISBP2, SECISBP2L, SERBP1, SERPINH1, SF1, SF3B1, SF3B3, SGSM3, SH3BP2, SH3BP4, SH3KBP1, SH3PXD2A, SH3PXD2B, SH3RF1, SHCBP1, SHROOM2, SHROOM3, SHROOM4, SIMC1, SIPA1, SIPA1L1, SIPA1L3, SKA1, SKA3, SLAIN2, SLC16A7, SLC25A31, SLC2A1, SLC4A7, SLITRK4, SLK, SMAP1, SMCR8, SMG7, SMG9, SNAP23, SNAP29, SNAP91, SNCG, SND1, SNRPD2, SNRPE, SNRPF, SNRPN, SNX1, SNX2, SNX27, SNX5, SNX6, SNX9, SORBS1, SORBS2, SPAG5, SPAG9, SPART, SPATA2, SPC25, SPDL1, SPECC1L, SPICE1, SPTAN1, SPTBN1, SPTBN2, SQOR, SQSTM1, SREBF2, SRGAP1, SRGAP2, SRP54, SRP68, SRPRA, SSH1, SSH2, SSH3, STAM, STAMBPL1, STAT1, STAT2, STAT3, STAU1, STAU2, STIL, STIM1, STK10, STMN1, STRN, STRN3, STRN4, STXBP5, SVIL, SWAP70, SYAP1, SYMPK, SYNCRIP, SYNJ1, SYNJ2, SYNM, SYNPO, SYNRG, SYTL2, SYTL4, SYTL5, TAB1, TAB2, TACC1, TACC2, TACC3, TAF15, TAF7, TAGLN, TAGLN2, TANC1, TANC2, TANK, TARDBP, TBC1D10A, TBC1D10B, TBC1D15, TBCB, TBCC, TBCE, TCF12, TDRP, TES, TFCP2, TGS1, TIMM44, TIPRL, TJP1, TJP2, TLN1, TLN2, TMEM33, TMF1, TMOD3, TMPO, TNK1, TNPO1, TNPO2, TNRC6A, TNRC6B, TNS1, TNS3, TNS4, TOB2, TOP2A, TOP2B, TOX4, TP53BP2, TPMT, TRAP1, TRAPPC12, TRIM25, TRIP6, TSC22D1, TTF2, TTK, TUBA1C, TUBB, TUBB1, TUBB2B, TUBB3, TUBB4B, TUBB6, TUFM, TWF1, TWF2, TXN, TXNIP, UACA, UBAP2, UBAP2L, UBC, UBXN4, UEVLD, UPF1, UPRT, USH1C, USP14, USP4, USP5, USP7, UTP14A, VAPA, VASP, VCL, VCPIP1, VDAC2, VDAC3, VIM, VPS13C, VPS37A, VPS8, WASF2, WASHC2C, WASL, WDR36, WDR37, WDR43, WIPI1, WIPI2, WNK1, XAB2, XIAP, XRN1, YTHDC2, YTHDF2, YTHDF3, ZC3H14, ZC3H7A, ZC3HAV1, ZFP36L2, ZFR, ZFYVE1, ZFYVE16, ZNF598, ZW10, ZYX
